Paper: PMC13815218 (part 1 of 3)
Gene lists read by software from the paper's tables and supplementary files (Rummagene). Names were converted to human gene symbols, whatever the organism studied; row order is not kept.

Column: mmc4.xlsx-Suppl_Table_3-Unnamed_1
Genes (1297): AACS AAMDC AASS ABCA10 ABCA5 ABCB5 ABCC5 ABCC6 ABCD2 ABHD12B ABL1 ABL2 ABTB2 ACAA2 ACACB ACADL ACADS ACADVL ACAT1 ACKR3 ACO1 ACOT2 ACOX1 ACSM5 ACSS2 ACSS3 ACVR1 ACVR1C ACYP2 ADAM21 ADAMTS10 ADAMTS15 ADAMTS16 ADAMTS17 ADAMTS2 ADAMTS5 ADAMTS6 ADAMTSL1 ADAMTSL4 ADCY2 ADCY6 ADGRA3 ADGRD1 ADH1B ADH5 ADHFE1 ADIPOQ ADIRF ADM ADRA1A ADRA1B ADRA2A AFAP1 AFF4 AGBL3 AGFG1 AGL AGPAT2 AHDC1 AHI1 AIFM2 AIG1 AKAP1 AKAP19 AKIRIN2 AKR1C1 AKR1C2 AKR1C3 AKT2 ALDH1A1 ALDH1A3 ALDH1L1 ALDH1L2 ALDH2 ALDH3A2 ALDH4A1 ALK ALPK3 AMDHD2 AMOTL2 AMPH ANAPC5 ANGPTL2 ANKAR ANKFN1 ANKRD33B ANKRD36 ANKRD36B ANKRD36C ANO5 ANO6 ANXA1 ANXA5 ANXA6 AOC3 AOX1 AP3S1 APCDD1 APH1B APIP APMAP APOD APOL6 APPL2 AQP7 AQP7B ARFIP1 ARHGAP12 ARHGAP21 ARHGAP28 ARHGAP32 ARHGAP5 ARHGAP8 ARHGEF10 ARHGEF26 ARL13B ARL6IP5 ARMC2 ARMC9 ARNT ARPC5 ARRDC3 ASAP3 ASPA ASPH ASS1 ASTN2 ATF4 ATL1 ATOSA ATP1A2 ATP1B1 ATP5F1C ATP5MC3 ATP6V0A1 ATP6V0E1 ATP6V1H ATP9A ATXN3 AXL AZI2 B3GLCT B3GNT2 BCAT1 BCKDHB BCL2L13 BCL2L14 BCL6 BDKRB2 BHLHE41 BHMT2 BICC1 BLCAP BLVRA BLVRB BMERB1 BMPER BNIP3 BNIP3L BOK BPHL BRI3 BTG1 C14orf132 C14orf180 C14orf39 C19orf12 C1QA C1QC C1QTNF1 C1R C1RL C1S C2CD2 C3 C5AR2 C6 C6orf132 C6orf62 C7 C8orf34 CAB39L CACNA2D1 CACNB4 CALB2 CALCOCO1 CALCR CALM2 CALML4 CALU CAT CATSPER2 CATSPERT CAV1 CAV2 CAVIN1 CBR4 CCBE1 CCDC107 CCDC112 CCDC125 CCDC14 CCDC152 CCDC158 CCDC170 CCDC39 CCDC69 CCDC80 CCN1 CCN5 CCNL2 CCNYL1 CD14 CD151 CD163L1 CD164 CD248 CD276 CD46 CD81 CDC14B CDH11 CDH20 CDHR3 CDKN1C CDKN2B CDO1 CDON CEBPA CEBPB CEBPD CECR2 CEP164 CEP89 CFAP299 CFAP44 CFAP61 CFAP69 CFAP70 CFD CFDP1 CFH CHID1 CHL1 CHP1 CIDEA CIDEC CILP CIRBP CITED2 CLIC6 CLIP1 CLIP4 CLMP CLN6 CLSTN2 CLTA CNN3 CNOT12 CNRIP1 CNTFR CNTN3 COBLL1 COL12A1 COL16A1 COL1A1 COL1A2 COL3A1 COL5A1 COL6A1 COL6A2 COL6A3 COL6A6 COL8A1 COPG2 COQ8A CORO2B CPAMD8 CPE CPEB1 CPEB2 CPLANE1 CRB1 CREG1 CREM CRISPLD2 CRLS1 CRTC3 CRY2 CRYAB CRYL1 CRYM CS CSAD CSDE1 CSF1 CSMD1 CSPG4 CSRP2 CTBS CTIF CTSB CTSL CTTN CUTC CXCL14 CYB5A CYBRD1 CYP4B1 CYP4V2 CYSTM1 DAAM1 DAB2 DAPK2 DBN1 DCBLD2 DCLK1 DCN DCUN1D4 DCXR DDI2 DDIT4 DDR2 DECR1 DEK DENND11 DENND2C DENND4C DEPP1 DERA DGAT1 DGAT2 DGKI DHDDS DHRS3 DISP1 DIXDC1 DKK2 DLG5 DLGAP4 DMGDH DNAH5 DNAH6 DNMT3A DOK3 DPY19L3 DRAM1 DRC8 DSE DSEL DTD2 DTWD1 DTX2 DUSP22 DUSP4 DYNC1H1 DYNC2H1 DYNC2LI1 DYRK2 EBF3 ECHDC1 ECHDC2 ECHDC3 ECM2 ECPAS EEA1 EFCAB13 EFCAB3 EFHC1 EGFR EHBP1 EHHADH EIF1 EIF2B3 EIF4EBP2 ELL2 ELMOD3 EMC3 EML3 EMP1 ENPP1 EOGT EPB41L4B EPDR1 EPHA6 EPHX1 EPHX2 EPM2A ERBB4 ERCC6 ERI2 ERO1B ERRFI1 ESR1 ETFA ETFB ETFDH ETV5 EVC EVC2 EXPH5 EYA1 EYA2 EYS F11R F13A1 F3 FADS3 FAH FAM114A1 FAM13A FAM20C FAM219B FAM47E FAM78B FAM89A FAP FASN FAT1 FAXDC2 FBLN1 FBLN2 FBLN5 FBN1 FBXL2 FBXO17 FBXO27 FBXW8 FCGRT FDFT1 FERMT2 FERMT3 FEZ2 FFAR4 FGF10 FGF2 FGFR1 FGFR2 FIGN FKBP9 FLCN FMO2 FMO4 FN1 FNDC1 FNIP1 FOCAD FOLR2 FOXO1 FOXO3 FREM1 FRS2 FSIP2 FSTL1 FSTL3 FTCDNL1 FTH1 FTO FZD4 G0S2 GABRB2 GADD45B GALNT11 GALNT12 GALNT13 GALNT16 GAS2L3 GAS6 GASK1A GASK1B GBE1 GCLC GCLM GCSH GDAP1L1 GDPD1 GDPD5 GFPT2 GFRA1 GGTA1 GHR GIPC1 GKAP1 GLCE GLI2 GLIPR1L1 GLIS1 GLRX GLUL GLYAT GNA15 GNAL GNAS GOLGA4 GOLGA8M GOLM2 GOSR2 GPAM GPATCH11 GPATCH2 GPC6 GPD1 GPI GPLD1 GPNMB GPR180 GPSM2 GPT2 GPX4 GREB1L GRIA4 GRIK2 GRINA GSDMB GSE1 GSN GSTCD GTF2A1L GTF2I GTF2IRD1 GXYLT2 H2AJ HACD2 HADH HAS2 HDAC4 HEBP2 HECTD4 HEPACAM HEPN1 HERPUD1 HEXA HGF HGSNAT HIBCH HILPDA HK2 HMGB1 HMGN2 HMGN3 HOOK2 HOXA3 HP1BP3 HPS1 HPSE2 HRH1 HS1BP3 HSD11B1 HSD17B4 HSDL2 HSP90AA1 HSPA12A HSPB1 HSPB7 HTRA3 HUNK IDH1 IFFO1 IFRD1 IFT80 IFT81 IFT88 IGF1 IGF2BP2 IGFBP6 IGSF21 IHO1 IL15RA IL16 IL17RD IL17RE IMPA2 INF2 INKA2 INSR INTU IQCH IRAK2 IRS1 IRS2 ISM1 ITGA11 ITGA7 ITGAV ITGB1 ITGB1BP1 ITGB3 ITGB5 ITGBL1 ITPR3 JADE1 JAM3 JHY JUND KANK4 KATNAL1 KATNAL2 KAZN KCNB2 KCND2 KCNIP2 KCNIP4 KCNJ5 KCNT2 KCTD3 KCTD8 KCTD9 KDM5B KIAA0408 KIAA1328 KIF21A KIFAP3 KIZ KLB KLC1 KLF15 KLF9 KLHDC1 KLHL21 KLHL24 KLHL29 KLHL31 L2HGDH L3HYPDH LAMA2 LAMA4 LARP1 LATS2 LDHB LDLRAD3 LEP LGALS1 LGALS12 LGALS3 LGMN LGR4 LHCGR LILRB5 LIMA1 LIMCH1 LIMS1 LIPA LIPE LMNA LMX1A LONRF1 LOXL1 LOXL2 LPAR1 LPIN1 LPL LRCH3 LRIG1 LRIG3 LRP1B LRP5 LRP6 LRRC17 LRRC2 LRRC49 LRRC4C LRRC8B LRRC9 LRRIQ3 LRRN3 LSM6 LSS LTBP2 LTBP3 LTBP4 LURAP1L LVRN LY96 LYPLAL1 LYRM1 MACROH2A2 MAGI3 MAMDC2 MAN1A1 MAP1LC3A MAP3K13 MAP4 MAP4K5 MAP7 MAP7D1 MAPT MARCO MATN2 MB21D2 MCCC1 MCCC2 MCOLN1 MDFI MDH1 ME1 MEDAG MEIS1 MERTK MESP1 MEST METTL21A METTL5 MFAP5 MGP MGST1 MGST3 MICOS10 MINDY4 MIPOL1 MKNK1 MKNK2 MKRN2OS MKX MLH3 MLLT10 MLXIPL MMD MME MMP14 MMP16 MMP2 MNAT1 MOCS1 MOGAT1 MOK MPPED2 MPST MPZL1 MRAP MRAS MRC2 MRE11 MREG MRPS6 MSH3 MT1X MTAP MTARC1 MTARC2 MTHFD1 MTIF3 MTURN MUC6 MUSK MYH14 MYL6 MYO1C MYO5B MYO7A MYO9A NAALADL2 NAV2 NAV3 NBPF1 NBPF15 NBPF8 NCF4 NCKAP1 NCOA4 NCOA7 NDRG4 NDUFB8 NDUFV3 NEDD4L NEGR1 NEK1 NEO1 NF1 NFIA NFIC NFIX NHLRC3 NINJ2 NIPSNAP3B NISCH NLGN1 NME3 NME7 NMNAT3 NNAT NNMT NNT NOL3 NOVA1 NOX4 NOXA1 NPHP3 NPR3 NPY1R NRCAM NRIP1 NRXN3 NSMCE2 NSUN7 NUDT6 NUMBL NUP160 OGA OLFM2 OPTN ORMDL3 OSBPL1A OSGEP OSGIN2 OTUD7A OTUD7B OXCT1 OXR1 P2RY12 PABPN1 PACS2 PALM PAMR1 PAX8 PC PCBP3 PCDH7 PCDH9 PCK1 PCOLCE2 PCYOX1 PDE11A PDE3B PDE4DIP PDE8B PDGFC PDGFRA PDGFRL PDHX PDXDC1 PDXK PDZRN3 PEBP1 PECR PEMT PEPD PER2 PEX11A PEX19 PFKFB3 PGCKA1 PGD PGM1 PGRMC2 PHACTR3 PHF14 PHLDA3 PHLDB1 PHLPP1 PI16 PIAS2 PIK3R1 PIM3 PISD PIWIL4 PKD1 PKD1L3 PKD2 PKDCC PKP2 PLA2G15 PLA2G6 PLA2R1 PLAAT3 PLAAT5 PLAC9 PLAGL1 PLD3 PLEKHA5 PLEKHB2 PLEKHG5 PLEKHG6 PLEKHM1 PLEKHO2 PLIN1 PLIN4 PLIN5 PLOD2 PLPP3 PLTP PLXNA4 PMEPA1 PMM2 PNKD PNPLA2 PNPLA3 PODN POLI POLR3G PON2 POR POU6F2 PPA1 PPFIBP2 PPL PPP1R16A PPP1R1A PPP2R1B PPP2R2A PPP2R3A PPP2R5A PRDX6 PRELP PRG4 PRICKLE1 PRICKLE2 PRIM2 PRKAA1 PRKAR2B PRKD1 PRKD3 PRKN PROCR PRR5 PRSS23 PSMA1 PSMB1 PSMD1 PSMD8 PSME4 PTGER3 PTGFR PTGIS PTGR1 PTPN21 PTPRD PTPRF PTPRQ PTS PXDN PXDNL PYGL QDPR QTMAN RAB1A RAB23 RAB28 RAB2A RABGEF1 RAD23B RAD9A RALGAPA1 RANBP3L RAP2A RARRES2 RASD1 RASSF8 RBIS RBP4 RCBTB1 RCL1 RCN3 RDH5 RETSAT RFTN2 RFX8 RGCC RGL1 RGMA RGS22 RHBDL2 RHOB RHOBTB3 RHOQ RIPOR3 RNASE1 RND3 RNF111 RNF19A RNF212B RNF217 RNLS RNPC3 ROBO2 ROBO3 RORA RORB RPLP2 RRAS2 RRBP1 RSPH3 RTN3 RTN4 RUFY1 RUSC2 RYR1 S100A10 SAA1 SACS SAMD4A SAMD4B SATB2 SCAMP2 SCARA5 SCARB2 SCD SCGB2B2 SCN9A SCP2 SCRN2 SCTR SDC2 SDCBP SEC24D SEC31A SELENBP1 SELENOP SEM1 SEMA3C SERBP1 SERPINB6 SERPINF1 SERPING1 SESN1 SETD7 SFPQ SFRP4 SGCE SGCG SGCZ SGK2 SGMS1 SH3GLB1 SH3PXD2B SH3RF2 SHC3 SHOC1 SHPK SIAH1 SIGLEC1 SIK2 SIX1 SKI SKIL SKP1 SLC12A7 SLC14A2 SLC16A4 SLC16A7 SLC17A5 SLC18B1 SLC19A2 SLC19A3 SLC1A5 SLC25A12 SLC25A16 SLC25A27 SLC25A33 SLC25A48 SLC26A11 SLC29A1 SLC29A3 SLC2A4RG SLC35D2 SLC35G2 SLC37A2 SLC37A3 SLC38A6 SLC40A1 SLC5A6 SLC66A2 SLC7A10 SLC7A6 SLC7A6OS SLC7A8 SLF2 SLIT2 SLTM SMAD3 SMAD6 SMC5 SMG6 SMIM14 SMIM3 SMIM36 SMOC2 SMURF2 SNED1 SNTA1 SNX21 SNX24 SNX6 SNX7 SNX8 SORT1 SOS1 SPAG16 SPAG17 SPARC SPART SPATA22 SPATA6 SPATA7 SPATA9 SPATS2L SPDYE3 SPECC1L SPESP1 SPIN1 SPIRE1 SPOCK1 SPON1 SPRY1 SPSB1 SPSB4 SPTLC3 SQSTM1 SREBF1 SRSF10 SSB STAB1 STAG1 STARD13 STAT5A STAU2 STBD1 STEAP1 STEAP2 STK24 STK3 STK38L STOX1 STX2 STXBP4 SUB1 SUCLA2 SUCLG1 SUGCT SUN1 SYCP1 SYNE3 SYT2 TACC2 TAFA2 TAFA5 TALDO1 TASP1 TBC1D19 TBC1D32 TBC1D4 TBX15 TCP11L1 TDRD10 TEAD1 TENM3 TENM4 TERF2 TET1 THADA THBS1 THBS2 THOC1 THRB THRSP TIMP2 TJP2 TK2 TKT TLCD4 TLN2 TLR5 TM7SF2 TM7SF3 TMEM117 TMEM120B TMEM132C TMEM135 TMEM220 TMEM232 TMEM263 TMEM266 TMEM37 TMEM59 TMEM67 TMEM94 TMOD2 TMT1A TNFRSF1A TNFRSF21 TNIP1 TNRC6A TNS1 TNS3 TNXB TOB2 TOM1L1 TP53BP1 TP63 TPCN1 TRAM2 TRARG1 TRHDE TRIM2 TRIOBP TRIP10 TRMT11 TRPC1 TRPM7 TRPV1 TSEN2 TSGA10 TSKU TSPAN3 TTC23 TTC27 TTLL11 TTPA TUBB6 TULP3 TULP4 TWIST1 TWIST2 TXNDC16 TYRO3 UAP1 UBC UBE2E3 UBE3A UBE3D UBL3 UBR3 UBTD2 UGDH UGGT2 UGP2 ULK4 UNK UPF3A UPP2 USP30 USP33 USP36 USP40 USP53 USP54 VEGFA VEGFB VIM VIT VKORC1L1 VLDLR VSIG10 WARS2 WASF1 WDPCP WDR19 WDR27 WDR35 WDR36 WDR41 WDR91 WDR93 WLS WWC2 WWOX XPO7 XYLB YAP1 YPEL2 YTHDC2 YWHAG YWHAZ ZBED3 ZBTB20 ZBTB35 ZBTB7C ZBTB8A ZC2HC1A ZC3H12C ZCCHC14 ZCCHC24 ZFAND5 ZFHX4 ZFP36 ZFTRAF1 ZFYVE26 ZFYVE9 ZNF100 ZNF117 ZNF19 ZNF208 ZNF37A ZNF519 ZNF532 ZNF586 ZNF589 ZNF627 ZNF638 ZNF644 ZNF680 ZNF717 ZNF736 ZNF746 ZNF789 ZNF827 ZNF83 ZSCAN5A

Column: mmc4.xlsx-Suppl_Table_3-Unnamed_2
Genes (1296): AACS AAMDC AASS ABCA10 ABCA5 ABCB5 ABCC5 ABCC6 ABCD2 ABHD12B ABL1 ABL2 ABTB2 ACAA2 ACACB ACADL ACADS ACADVL ACAT1 ACKR3 ACO1 ACOT2 ACOX1 ACSM5 ACSS2 ACSS3 ACVR1 ACVR1C ACYP2 ADAM21 ADAMTS10 ADAMTS15 ADAMTS16 ADAMTS17 ADAMTS2 ADAMTS5 ADAMTS6 ADAMTSL1 ADAMTSL4 ADCY2 ADCY6 ADGRA3 ADGRD1 ADH1B ADH5 ADHFE1 ADIPOQ ADIRF ADM ADRA1A ADRA1B ADRA2A AFAP1 AFF4 AGBL3 AGFG1 AGL AGPAT2 AHDC1 AHI1 AIFM2 AIG1 AKAP1 AKAP19 AKIRIN2 AKR1C1 AKR1C2 AKR1C3 AKT2 ALDH1A1 ALDH1A3 ALDH1L1 ALDH1L2 ALDH2 ALDH3A2 ALDH4A1 ALK ALPK3 AMDHD2 AMOTL2 AMPH ANAPC5 ANGPTL2 ANKAR ANKFN1 ANKRD33B ANKRD36 ANKRD36B ANKRD36C ANO5 ANO6 ANXA1 ANXA5 ANXA6 AOC3 AOX1 AP3S1 APCDD1 APH1B APIP APMAP APOD APOL6 APPL2 AQP7 AQP7B ARFIP1 ARHGAP12 ARHGAP21 ARHGAP28 ARHGAP32 ARHGAP5 ARHGAP8 ARHGEF10 ARHGEF26 ARL13B ARL6IP5 ARMC2 ARMC9 ARNT ARPC5 ARRDC3 ASAP3 ASPA ASPH ASS1 ASTN2 ATF4 ATL1 ATOSA ATP1A2 ATP1B1 ATP5F1C ATP5MC3 ATP6V0A1 ATP6V0E1 ATP6V1H ATP9A ATXN3 AXL AZI2 B3GLCT B3GNT2 BCAT1 BCKDHB BCL2L13 BCL2L14 BCL6 BDKRB2 BHLHE41 BHMT2 BICC1 BLCAP BLVRA BLVRB BMERB1 BMPER BNIP3 BNIP3L BOK BPHL BRI3 BTG1 C14orf132 C14orf180 C14orf39 C19orf12 C1QA C1QC C1QTNF1 C1R C1RL C1S C2CD2 C3 C5AR2 C6 C6orf132 C6orf62 C7 C8orf34 CAB39L CACNA2D1 CACNB4 CALB2 CALCOCO1 CALCR CALM2 CALML4 CALU CAT CATSPER2 CATSPERT CAV1 CAV2 CAVIN1 CBR4 CCBE1 CCDC107 CCDC112 CCDC125 CCDC14 CCDC152 CCDC158 CCDC170 CCDC39 CCDC69 CCDC80 CCN1 CCN5 CCNL2 CCNYL1 CD14 CD151 CD163L1 CD164 CD248 CD276 CD46 CD81 CDC14B CDH11 CDH20 CDHR3 CDKN1C CDKN2B CDO1 CDON CEBPA CEBPB CEBPD CECR2 CEP164 CEP89 CFAP299 CFAP44 CFAP61 CFAP69 CFAP70 CFD CFDP1 CFH CHID1 CHL1 CHP1 CIDEA CIDEC CILP CIRBP CITED2 CLIC6 CLIP1 CLIP4 CLMP CLN6 CLSTN2 CLTA CNN3 CNOT12 CNRIP1 CNTFR CNTN3 COBLL1 COL12A1 COL16A1 COL1A1 COL1A2 COL3A1 COL5A1 COL6A1 COL6A2 COL6A3 COL6A6 COL8A1 COPG2 COQ8A CORO2B CPAMD8 CPE CPEB1 CPEB2 CPLANE1 CRB1 CREG1 CREM CRISPLD2 CRLS1 CRTC3 CRY2 CRYAB CRYL1 CRYM CS CSAD CSDE1 CSF1 CSMD1 CSPG4 CSRP2 CTBS CTIF CTSB CTSL CTTN CUTC CXCL14 CYB5A CYBRD1 CYP4B1 CYP4V2 CYSTM1 DAAM1 DAB2 DAPK2 DBN1 DCBLD2 DCLK1 DCN DCUN1D4 DCXR DDI2 DDIT4 DDR2 DECR1 DEK DENND11 DENND2C DENND4C DEPP1 DERA DGAT1 DGAT2 DGKI DHDDS DHRS3 DISP1 DIXDC1 DKK2 DLG5 DLGAP4 DMGDH DNAH5 DNAH6 DNMT3A DOK3 DPY19L3 DRAM1 DRC8 DSE DSEL DTD2 DTWD1 DTX2 DUSP22 DUSP4 DYNC1H1 DYNC2H1 DYNC2LI1 DYRK2 EBF3 ECHDC1 ECHDC2 ECHDC3 ECM2 ECPAS EEA1 EFCAB13 EFCAB3 EFHC1 EGFR EHBP1 EHHADH EIF1 EIF2B3 EIF4EBP2 ELL2 ELMOD3 EMC3 EML3 EMP1 ENPP1 EOGT EPB41L4B EPDR1 EPHA6 EPHX1 EPHX2 EPM2A ERBB4 ERCC6 ERI2 ERO1B ERRFI1 ESR1 ETFA ETFB ETFDH ETV5 EVC EVC2 EXPH5 EYA1 EYA2 EYS F11R F13A1 F3 FADS3 FAH FAM114A1 FAM13A FAM20C FAM219B FAM47E FAM78B FAM89A FAP FASN FAT1 FAXDC2 FBLN1 FBLN2 FBLN5 FBN1 FBXL2 FBXO17 FBXO27 FBXW8 FCGRT FDFT1 FERMT2 FERMT3 FEZ2 FFAR4 FGF10 FGF2 FGFR1 FGFR2 FIGN FKBP9 FLCN FMO2 FMO4 FN1 FNDC1 FNIP1 FOCAD FOLR2 FOXO1 FOXO3 FREM1 FRS2 FSIP2 FSTL1 FSTL3 FTCDNL1 FTH1 FTO FZD4 G0S2 GABRB2 GADD45B GALNT11 GALNT12 GALNT13 GALNT16 GAS2L3 GAS6 GASK1A GASK1B GBE1 GCLC GCLM GCSH GDAP1L1 GDPD1 GDPD5 GFPT2 GFRA1 GGTA1 GHR GIPC1 GKAP1 GLCE GLI2 GLIPR1L1 GLIS1 GLRX GLUL GLYAT GNA15 GNAL GNAS GOLGA4 GOLGA8M GOLM2 GOSR2 GPAM GPATCH11 GPATCH2 GPC6 GPD1 GPI GPLD1 GPNMB GPR180 GPSM2 GPT2 GPX4 GREB1L GRIA4 GRIK2 GRINA GSDMB GSE1 GSN GSTCD GTF2A1L GTF2I GTF2IRD1 GXYLT2 H2AJ HACD2 HADH HAS2 HDAC4 HEBP2 HECTD4 HEPACAM HEPN1 HERPUD1 HEXA HGF HGSNAT HIBCH HILPDA HK2 HMGB1 HMGN2 HMGN3 HOOK2 HOXA3 HP1BP3 HPS1 HPSE2 HRH1 HS1BP3 HSD11B1 HSD17B4 HSDL2 HSP90AA1 HSPA12A HSPB1 HSPB7 HTRA3 HUNK IDH1 IFFO1 IFRD1 IFT80 IFT81 IFT88 IGF1 IGF2BP2 IGFBP6 IGSF21 IHO1 IL15RA IL16 IL17RD IL17RE IMPA2 INF2 INKA2 INSR INTU IQCH IRAK2 IRS1 IRS2 ISM1 ITGA11 ITGA7 ITGAV ITGB1 ITGB1BP1 ITGB3 ITGB5 ITGBL1 ITPR3 JADE1 JAM3 JHY JUND KANK4 KATNAL1 KATNAL2 KAZN KCNB2 KCND2 KCNIP2 KCNIP4 KCNJ5 KCNT2 KCTD3 KCTD8 KCTD9 KDM5B KIAA0408 KIAA1328 KIF21A KIFAP3 KIZ KLB KLC1 KLF15 KLF9 KLHDC1 KLHL21 KLHL24 KLHL29 KLHL31 L2HGDH L3HYPDH LAMA2 LAMA4 LARP1 LATS2 LDHB LDLRAD3 LEP LGALS1 LGALS12 LGALS3 LGMN LGR4 LHCGR LILRB5 LIMA1 LIMCH1 LIMS1 LIPA LIPE LMNA LMX1A LONRF1 LOXL1 LOXL2 LPAR1 LPIN1 LPL LRCH3 LRIG1 LRIG3 LRP1B LRP5 LRP6 LRRC17 LRRC2 LRRC49 LRRC4C LRRC8B LRRC9 LRRIQ3 LRRN3 LSM6 LSS LTBP2 LTBP3 LTBP4 LURAP1L LVRN LY96 LYPLAL1 LYRM1 MACROH2A2 MAGI3 MAMDC2 MAN1A1 MAP1LC3A MAP3K13 MAP4 MAP4K5 MAP7 MAP7D1 MAPT MARCO MATN2 MB21D2 MCCC1 MCCC2 MCOLN1 MDFI MDH1 ME1 MEDAG MEIS1 MERTK MESP1 MEST METTL21A METTL5 MFAP5 MGP MGST1 MGST3 MICOS10 MINDY4 MIPOL1 MKNK1 MKNK2 MKRN2OS MKX MLH3 MLLT10 MLXIPL MMD MME MMP14 MMP16 MMP2 MNAT1 MOCS1 MOGAT1 MOK MPPED2 MPST MPZL1 MRAP MRAS MRC2 MRE11 MREG MRPS6 MSH3 MT1X MTAP MTARC1 MTARC2 MTHFD1 MTIF3 MTURN MUC6 MUSK MYH14 MYL6 MYO1C MYO5B MYO7A MYO9A NAALADL2 NAV2 NAV3 NBPF1 NBPF15 NBPF8 NCF4 NCKAP1 NCOA4 NCOA7 NDRG4 NDUFB8 NDUFV3 NEDD4L NEGR1 NEK1 NEO1 NF1 NFIA NFIC NFIX NHLRC3 NINJ2 NIPSNAP3B NISCH NLGN1 NME3 NME7 NMNAT3 NNAT NNMT NNT NOL3 NOVA1 NOX4 NOXA1 NPHP3 NPR3 NPY1R NRCAM NRIP1 NRXN3 NSMCE2 NSUN7 NUDT6 NUMBL NUP160 OGA OLFM2 OPTN ORMDL3 OSBPL1A OSGEP OSGIN2 OTUD7A OTUD7B OXCT1 OXR1 P2RY12 PABPN1 PACS2 PALM PAMR1 PAX8 PC PCBP3 PCDH7 PCDH9 PCK1 PCOLCE2 PCYOX1 PDE11A PDE3B PDE4DIP PDE8B PDGFC PDGFRA PDGFRL PDHX PDXDC1 PDXK PDZRN3 PEBP1 PECR PEMT PEPD PER2 PEX11A PEX19 PFKFB3 PGCKA1 PGD PGM1 PGRMC2 PHACTR3 PHF14 PHLDA3 PHLDB1 PHLPP1 PI16 PIAS2 PIK3R1 PIM3 PISD PIWIL4 PKD1 PKD1L3 PKD2 PKDCC PKP2 PLA2G15 PLA2G6 PLA2R1 PLAAT3 PLAAT5 PLAC9 PLAGL1 PLD3 PLEKHA5 PLEKHB2 PLEKHG5 PLEKHG6 PLEKHM1 PLEKHO2 PLIN1 PLIN4 PLIN5 PLOD2 PLPP3 PLTP PLXNA4 PMEPA1 PMM2 PNKD PNPLA2 PNPLA3 PODN POLI POLR3G PON2 POR POU6F2 PPA1 PPFIBP2 PPL PPP1R16A PPP1R1A PPP2R1B PPP2R2A PPP2R3A PPP2R5A PRDX6 PRELP PRG4 PRICKLE1 PRICKLE2 PRIM2 PRKAA1 PRKAR2B PRKD1 PRKD3 PRKN PROCR PRR5 PRSS23 PSMA1 PSMB1 PSMD1 PSMD8 PSME4 PTGER3 PTGFR PTGIS PTGR1 PTPN21 PTPRD PTPRF PTPRQ PTS PXDN PXDNL PYGL QDPR QTMAN RAB1A RAB23 RAB28 RAB2A RABGEF1 RAD23B RAD9A RALGAPA1 RANBP3L RAP2A RARRES2 RASD1 RASSF8 RBIS RBP4 RCBTB1 RCL1 RCN3 RDH5 RETSAT RFTN2 RFX8 RGCC RGL1 RGMA RGS22 RHBDL2 RHOB RHOBTB3 RHOQ RIPOR3 RNASE1 RND3 RNF111 RNF19A RNF212B RNF217 RNLS RNPC3 ROBO2 ROBO3 RORA RORB RPLP2 RRAS2 RRBP1 RSPH3 RTN3 RTN4 RUFY1 RUSC2 RYR1 S100A10 SAA1 SACS SAMD4A SAMD4B SATB2 SCAMP2 SCARA5 SCARB2 SCD SCGB2B2 SCN9A SCP2 SCRN2 SCTR SDC2 SDCBP SEC24D SEC31A SELENBP1 SELENOP SEM1 SEMA3C SERBP1 SERPINB6 SERPINF1 SERPING1 SESN1 SETD7 SFPQ SFRP4 SGCE SGCG SGCZ SGK2 SGMS1 SH3GLB1 SH3PXD2B SH3RF2 SHC3 SHOC1 SHPK SIAH1 SIGLEC1 SIK2 SIX1 SKI SKIL SKP1 SLC12A7 SLC14A2 SLC16A4 SLC16A7 SLC17A5 SLC18B1 SLC19A2 SLC19A3 SLC1A5 SLC25A12 SLC25A16 SLC25A27 SLC25A33 SLC25A48 SLC26A11 SLC29A1 SLC29A3 SLC2A4RG SLC35D2 SLC35G2 SLC37A2 SLC37A3 SLC38A6 SLC40A1 SLC5A6 SLC66A2 SLC7A10 SLC7A6 SLC7A6OS SLC7A8 SLF2 SLIT2 SLTM SMAD3 SMAD6 SMC5 SMG6 SMIM14 SMIM3 SMIM36 SMOC2 SMURF2 SNED1 SNTA1 SNX21 SNX24 SNX6 SNX7 SNX8 SORT1 SOS1 SPAG16 SPAG17 SPARC SPART SPATA22 SPATA6 SPATA7 SPATA9 SPATS2L SPDYE3 SPECC1L SPESP1 SPIN1 SPIRE1 SPOCK1 SPON1 SPRY1 SPSB1 SPSB4 SPTLC3 SQSTM1 SREBF1 SRSF10 SSB STAB1 STAG1 STARD13 STAT5A STAU2 STBD1 STEAP1 STEAP2 STK24 STK3 STK38L STOX1 STX2 STXBP4 SUB1 SUCLA2 SUCLG1 SUGCT SUN1 SYCP1 SYNE3 SYT2 TACC2 TAFA2 TAFA5 TALDO1 TASP1 TBC1D19 TBC1D32 TBC1D4 TBX15 TCP11L1 TDRD10 TEAD1 TENM3 TENM4 TERF2 TET1 THADA THBS1 THBS2 THOC1 THRB THRSP TIMP2 TJP2 TK2 TKT TLCD4 TLN2 TLR5 TM7SF2 TM7SF3 TMEM117 TMEM120B TMEM132C TMEM135 TMEM220 TMEM232 TMEM263 TMEM266 TMEM37 TMEM59 TMEM67 TMEM94 TMOD2 TMT1A TNFRSF1A TNFRSF21 TNIP1 TNRC6A TNS1 TNS3 TNXB TOB2 TOM1L1 TP53BP1 TP63 TPCN1 TRAM2 TRARG1 TRHDE TRIM2 TRIOBP TRIP10 TRMT11 TRPC1 TRPM7 TRPV1 TSEN2 TSGA10 TSKU TSPAN3 TTC23 TTC27 TTLL11 TTPA TUBB6 TULP3 TULP4 TWIST1 TWIST2 TXNDC16 TYRO3 UAP1 UBC UBE2E3 UBE3A UBE3D UBL3 UBR3 UBTD2 UGDH UGGT2 UGP2 ULK4 UNK UPF3A UPP2 USP30 USP33 USP36 USP40 USP53 USP54 VEGFA VEGFB VIM VIT VKORC1L1 VLDLR VSIG10 WARS2 WASF1 WDPCP WDR19 WDR27 WDR35 WDR36 WDR41 WDR91 WDR93 WLS WWC2 WWOX XPO7 XYLB YAP1 YPEL2 YTHDC2 YWHAG YWHAZ ZBED3 ZBTB20 ZBTB35 ZBTB7C ZBTB8A ZC2HC1A ZC3H12C ZCCHC14 ZCCHC24 ZFAND5 ZFHX4 ZFP36 ZFTRAF1 ZFYVE26 ZFYVE9 ZNF100 ZNF19 ZNF208 ZNF37A ZNF519 ZNF532 ZNF586 ZNF589 ZNF627 ZNF638 ZNF644 ZNF680 ZNF717 ZNF736 ZNF746 ZNF789 ZNF827 ZNF83 ZSCAN5A
